Paper: PMC12890496
Source: Rummagene, which extracts columns of genes from supplementary tables. Genes are given as human symbols even where the study used another organism, and not in the table's order.

Column: jciinsight-11-199679-s198.pdf-1-B
Genes (6): CCR4 CCR7 CD27 CD38 FAS PTPRC

Column: jciinsight-11-199679-s198.pdf-1-CD4_T
Genes (7): CCR4 CCR7 CD27 CD38 FAS KLRG1 TFRC

Column: jciinsight-11-199679-s198.pdf-1-CD8_T
Genes (6): CCR4 CCR7 CD27 CD38 FAS KLRG1

Column: jciinsight-11-199679-s198.pdf-1-TCR-gd
Genes (7): CCR4 CCR7 CD38 CD8A FAS KLRG1 TFRC

Column: jciinsight-11-199679-s198.pdf-1-NK
Genes (6): CCR7 CD34 CXCR3 KLRB1 NCAM1 NCR3

Column: jciinsight-11-199679-s198.pdf-1-ILC
Genes (8): CCR7 CD27 CXCR3 IL7R KLRB1 KLRC1 NCAM1 NCR3

Column: jciinsight-11-199679-s199.xlsx-Supplementary_table_1-Unnamed_3
Genes (29): B3GAT1 CCR7 CD14 CD19 CD2 CD24 CD27 CD34 CD38 CD4 CD7 CD8A CXCR3 FAS FCGR1A IL18R1 IL3RA IL7R KIT KLRB1 KLRC1 KLRC2 KLRG1 NCAM1 NCR3 PECAM1 PTGDR2 PTPRC TFRC

Column: jciinsight-11-199679-s199.xlsx-Supplementary_table_2-Unnamed_0
Genes (826): A1BG AAK1 ABHD17A ABLIM1 ABRACL ACADVL ACAP1 ACAP2 ACTB ACTN1 ACTN4 ADD1 ADD3 AHNAK AIF1 AKAP13 AKNA AKR1A1 AKT3 ALDOA ALG13 ALKBH7 ALOX5AP AMBRA1 ANAPC11 ANAPC16 ANKRD44 ANKRD49 ANP32B ANP32E ANXA1 ANXA2R ANXA6 AP1M1 APBB1 APBB1IP AQP3 ARF1 ARF5 ARF6 ARHGDIA ARHGDIB ARIH2 ARL2BP ARL4C ARL6IP1 ARL6IP5 ARPC1B ARPC2 ARPC3 ARPC4 ARPC5 ARPC5L ASH1L ATF7IP2 ATM ATP1A1 ATP6V0E2 ATP6V1G1 ATXN7L3B B2M BACC1 BACH2 BAX BCL11B BCL2 BCL7C BEX2 BEX4 BIN2 BIRC2 BLOC1S1 BRD2 BSG BTG1 C12orf57 C19orf53 C1QBP C1orf162 CABIN1 CALM1 CALM2 CALM3 CALR CAMK2D CAMK4 CANX CAP1 CAPN2 CAPNS1 CAPZA1 CAPZB CARD16 CASP8 CAST CBLB CBX3 CCDC66 CCDC88C CCL5 CCNG1 CCNI CCNY CCR7 CCT2 CCT3 CCT4 CCT5 CD2 CD247 CD248 CD27 CD37 CD3E CD3G CD47 CD48 CD52 CD53 CD55 CD63 CD7 CD74 CD81 CD8A CD8B CD96 CD99 CDC25B CDC37 CDC42 CDKN2D CEBPD CEP85L CERS6 CFL1 CFLAR CHCHD10 CHCHD2 CHD2 CHD3 CHMP2A CHMP4B CHMP7 CHURC1 CIB1 CIRBP CISH CKLF CLEC2B CLNS1A CMC1 CMTM7 CNIH1 CNN2 CNPY3 CNST COMMD6 COPE COTL1 COX17 COX4I1 COX5A COX6A1 COX6B1 COX6C COX7A2L COX7C COX8A COXFA4 CPSF6 CRIP1 CRLF3 CSDE1 CSK CSNK2B CST7 CSTB CTBP1 CTDNEP1 CTDSP1 CTSC CTSD CTSS CTSW CUL3 CUTA CYBA CYC1 CYRIB CYTIP DARS1 DBI DBNL DDOST DDT DDX18 DDX3X DEK DENND2D DGKA DGKZ DHPS DHRS7 DIAPH1 DNAJC4 DNM2 DNMT3A DNTTIP2 DOCK10 DOCK2 DOCK8 DPP7 DSTN DUSP2 DYNC1H1 EEF1B2 EEF1D EEF1G EEF2 EEIG1 EFHD2 EGLN2 EID1 EIF1AX EIF2S3 EIF3A EIF3D EIF3E EIF3F EIF3G EIF3K EIF3L EIF3M EIF4A1 EIF4A2 EIF4B EIF4EBP2 EMB EML4 EMP3 ENSA EPB41 EPC2 ERC2 ERGIC3 ERN1 ERP29 ESD ESYT2 ETFB ETS1 EVL EZR FAM117B FAM162A FBL FBRS FBXW5 FERMT3 FGD3 FGFBP2 FKBP11 FLI1 FLNA FLT3LG FMNL1 FOXJ3 FOXO1 FOXP1 FUS FXR1 FXYD5 FYN GABARAPL2 GAPDH GBP5 GCC2 GIMAP1 GIMAP2 GLG1 GNAI2 GNAS GNB1 GNB2 GNG2 GNG5 GPBP1 GPI GPX4 GRAMD1A GSTK1 GSTP1 GTF2F1 GUK1 GYPC GZMA GZMH GZMK GZMM H2AZ1 H3-3A H3-3B HADHA HAX1 HCST HERPUD2 HIGD2A HINT1 HIVEP2 HLA-A HLA-C HMGB1 HMGB2 HMGN1 HNRNPA1 HNRNPA3 HNRNPAB HNRNPF HNRNPH1 HNRNPU HSF1 HSP90AA1 HSP90AB1 HSP90B1 HSPA5 HSPA8 HSPB1 HSPD1 IDS IER2 IFITM1 IFITM2 IFT25 IGF2R IGSF8 IKZF1 IKZF3 IL10RA IL16 IL17RA IL2RB IL2RG IL32 IL6ST IL7R IMPDH2 INTS10 IQGAP1 IQGAP2 IRF1 ISCU ITFG2 ITGA4 ITGA6 ITGB1 ITGB2 ITGB7 ITK ITM2B ITPKB JAK1 JAK3 JMJD1C KAT8 KLF12 KLF6 KLRB1 KLRG1 KLRK1 KPNA4 KRTCAP2 LAGE3 LAMTOR4 LAPTM5 LARS1 LBH LCK LCP1 LDHA LDHB LDLRAP1 LEF1 LENG8 LEPROTL1 LETMD1 LGALS1 LIMD2 LIME1 LITAF LMAN2 LMBR1 LRPPRC LRRFIP1 LSM4 LSM5 LSP1 LSR LTA4H LY6E MACF1 MAL MAML2 MAP1LC3B MAP2K2 MAP4K4 MATK MAX MBD2 MBNL1 MBP MDH1 MED10 MED15 METAP2 MFNG MGAT4A MKNK2 MKRN1 MPHOSPH8 MPP7 MSL3 MSN MT2A MTPN MTR MYC MYCBP2 MYH9 MYL12A MYL12B MYL6 MYO1G MZT2B NAA16 NAA38 NACA NAP1L1 NAP1L4 NBEAL1 NCK2 NCOA3 NCR3 NDFIP1 NDUFA6 NDUFB10 NDUFB11 NDUFB2 NDUFB5 NDUFB7 NDUFC2 NDUFS6 NEDD8 NELL2 NFKB1 NFKBIA NHERF1 NKG7 NME2 NME3 NOL7 NOP58 NOSIP NPAT NR3C1 NSA2 NSMCE1 NUCB1 NUCB2 NUMA1 OAZ1 OCIAD2 OGT OPTN ORAI1 OS9 OSBPL8 OSTF1 OTUB1 OXA1L OXNAD1 P2RY8 P4HB PABPC1 PABPC4 PACS1 PAFAH1B1 PAPOLA PARK7 PARP1 PARP8 PASK PCBP2 PCED1B PCGF5 PCNP PDCD4 PDE3B PDE7A PDIA3 PDLIM2 PEBP1 PFDN5 PFN1 PGAM1 PHACTR2 PHB2 PHF1 PHF3 PHYKPL PIK3CD PIK3IP1 PIK3R1 PIM1 PIM2 PIP4K2A PLCG1 PNISR PNN PNPLA2 PNRC1 POLR2C POLR2G POLR2L POMP PPA1 PPIB PPIG PPIL4 PPM1B PPM1M PPP1CA PPP1CC PPP1R12A PPP1R18 PPP1R2 PPP2CA PPP2R5C PPP3CC PPP4C PQBP1 PRDM2 PRDX1 PRDX2 PRDX6 PRELID1 PREX1 PRF1 PRKACB PRKCA PRKCB PRKCH PRMT2 PRR5 PSIP1 PSMA1 PSMA5 PSMA6 PSMA7 PSMB10 PSMB6 PSMB8 PSMD8 PSME1 PSME2 PTBP3 PTDSS1 PTGER2 PTK2B PTMA PTP4A2 PTPRA PTPRC PTPRCAP PUM1 PYCR2 R3HDM2 R3HDM4 RAB1B RAB2A RAB3GAP1 RAB5C RABGAP1L RAC1 RAC2 RAN RAP1B RAPGEF6 RASA2 RASA3 RASGRP2 RBL2 RBM4 RBM8A RBMS1 RBMX RCAN3 REEP5 RER1 REST RGCC RGS10 RGS19 RHOA RHOF RHOG RHOH RIN3 RNF138 RNF149 RNF167 RNF216 RNF7 RNPEPL1 ROCK1 RORA RPN1 RPN2 RSBN1 RTN4 RUNX3 S100A10 S100A11 S100A4 S100A6 SAMD3 SASH3 SAT1 SATB1 SCAMP2 SCAND1 SCP2 SDF4 SDR39U1 SEC11A SEC61B SEC61G SEC62 SECISBP2 SELL SEMA4D SEPTIN6 SEPTIN7 SEPTIN9 SERBP1 SERINC5 SERPINB1 SF3B2 SFXN1 SH3BGRL3 SH3KBP1 SHISA5 SIGIRR SIK3 SIRPG SKAP1 SLC25A6 SLC38A1 SLC4A10 SMAP2 SMARCA2 SMPD1 SNRK SNRPB SNRPB2 SNRPD2 SNRPN SNX9 SOD1 SPCS2 SPCS3 SPINT2 SPN SPOCK2 SPSB3 SQSTM1 SRGN SRI SRP14 SRP19 SRPK2 SRSF10 SRSF3 SRSF5 SSBP4 SSNA1 SSR2 SSR4 SSU72 ST13 ST3GAL1 STK10 STK17A STK17B STMN3 STT3B STUB1 STX16 STXBP2 SUB1 SUCLG2 SUMO2 SUPT20H SUPT3H SUSD3 SVIP SYNE1 SYNE2 TAB2 TAF1D TAF7 TAGLN2 TALDO1 TAOK3 TAP1 TAX1BP1 TBC1D10A TBCA TBCB TC2N TCF25 TCF7 TERF2IP TESPA1 TFRC TGFB1 TGFBR2 THEMIS THYN1 TLN1 TM9SF2 TMBIM6 TMED10 TMED2 TMEM106B TMEM123 TMEM14B TMEM243 TMEM256 TMEM259 TMEM50A TMEM59 TMOD3 TMPO TMSB10 TMSB4X TNFAIP8 TNFSF8 TNKS2 TNRC6B TOMM20 TOMM22 TOMM6 TOMM7 TPI1 TPM3 TPP2 TPT1 TRABD2A TRAF3IP3 TRAPPC1 TRAPPC10 TRAPPC6A TRIM28 TRIM44 TSPAN32 TSTD1 TTC14 TTC19 TTC3 TTC39C TUBA1B TXK TXN U2SURP UBA2 UBAC2 UBALD2 UBB UBC UBE2B UBE2D2 UBE2L3 UBL5 UBTF UBXN1 UHMK1 UQCRB UQCRH UQCRQ USP11 USP3 UTRN UXS1 UXT VASP VCP VDAC3 VPS4B VPS51 WDR1 WDR11 WDR43 WDR83OS WIPF1 XBP1 YTHDC1 YWHAB YWHAQ YWHAZ ZAP70 ZBED11 ZBTB20 ZBTB25 ZBTB7A ZC3HAV1 ZFP36 ZFP36L1 ZNF207 ZNF22 ZNF609 ZNF638 ZNF706 ZNF721 ZNF91 ZRANB2

Column: jciinsight-11-199679-s200.xlsx-2C-Unnamed_1; jciinsight-11-199679-s200.xlsx-2C-Unnamed_8
Genes (5): CCR7 CD27 CD7 KLRB1 KLRG1

Column: jciinsight-11-199679-s200.xlsx-2C-Unnamed_15
Genes (5): B3GAT1 CD2 KLRC2 NCAM1 NCR3

Column: jciinsight-11-199679-s200.xlsx-3C-Unnamed_1
Genes (1634): A1BG AAK1 ABCF1 ABHD14B ABHD17A ABI3 ABLIM1 ABRACL ACADVL ACAP1 ACAP2 ACIN1 ACP1 ACTB ACTG1 ACTN1 ACTN4 ACTR2 ACTR3 ADAR ADD1 ADD3 ADK AEBP2 AHNAK AIF1 AIP AKAP13 AKAP9 AKNA AKR1A1 AKR1B1 AKT3 ALDOA ALG13 ALKBH5 ALKBH7 ALOX5AP AMBRA1 ANAPC11 ANAPC16 ANAPC5 ANKHD1 ANKRD11 ANKRD12 ANKRD44 ANKRD49 ANP32A ANP32B ANP32E ANTKMT ANXA1 ANXA11 ANXA2 ANXA2R ANXA5 ANXA6 ANXA7 AOAH AP1G2 AP1M1 AP2M1 AP3B1 APBB1 APBB1IP APH1A APMAP APRT AQP3 ARB2A ARF1 ARF4 ARF5 ARF6 ARGLU1 ARHGAP15 ARHGAP30 ARHGAP4 ARHGAP9 ARHGDIA ARHGDIB ARHGEF1 ARHGEF3 ARID4B ARIH1 ARIH2 ARL2BP ARL4C ARL6IP1 ARL6IP4 ARL6IP5 ARLN ARPC1B ARPC2 ARPC3 ARPC4 ARPC5 ARPC5L ARRB2 ASH1L ASXL1 ATF7IP ATF7IP2 ATM ATP1A1 ATP6AP1 ATP6AP2 ATP6V0C ATP6V0E1 ATP6V0E2 ATP6V1F ATP6V1G1 ATP8A1 ATRAID ATRX ATXN2L ATXN7L3B AUP1 B2M BACC1 BACH2 BANF1 BAX BAZ1A BAZ1B BBLN BBX BCAP31 BCL11B BCL2 BCL7C BCLAF1 BDP1 BEX2 BEX4 BIN1 BIN2 BIRC2 BIRC6 BLOC1S1 BLOC1S4 BOD1L1 BPTF BRD2 BRD4 BRD7 BRI3 BRK1 BRWD1 BSG BST2 BTG1 BTG2 BTN3A2 BTN3A3 BUB3 BZW1 C11orf58 C12orf57 C19orf53 C1QBP C1orf162 C1orf21 C9orf78 CA5B CABIN1 CACYBP CALM1 CALM2 CALM3 CALR CAMK2D CAMK4 CANX CAP1 CAPN2 CAPNS1 CAPZA1 CAPZB CARD16 CASP8 CAST CBLB CBX3 CCDC59 CCDC66 CCDC85B CCDC88C CCDC91 CCL4 CCL5 CCM2 CCND2 CCND3 CCNG1 CCNH CCNI CCNL1 CCNY CCR7 CCT2 CCT3 CCT4 CCT5 CCT6A CCT7 CCT8 CD164 CD2 CD247 CD248 CD27 CD37 CD3D CD3E CD3G CD44 CD46 CD47 CD48 CD5 CD52 CD53 CD55 CD6 CD63 CD69 CD7 CD74 CD81 CD8A CD8B CD96 CD99 CDC25B CDC37 CDC40 CDC42 CDC42SE1 CDC42SE2 CDK5RAP3 CDKN1B CDKN2D CDV3 CEBPD CELF2 CENPC CEP350 CEP57 CEP85L CERS6 CFL1 CFLAR CGGBP1 CHCHD10 CHCHD2 CHD1 CHD2 CHD3 CHD4 CHMP2A CHMP4A CHMP4B CHMP7 CHST2 CHURC1 CIB1 CIRBP CISH CITED2 CKLF CLEC2B CLEC2D CLIC3 CLINT1 CLNS1A CLPP CMC1 CMPK1 CMTM7 CNBP CNIH1 CNN2 CNOT6L CNPY3 CNST COMMD6 COMMD7 COPE COPS2 COPS6 CORO1A CORO7 COTL1 COX14 COX16 COX17 COX4I1 COX5A COX5B COX6A1 COX6B1 COX6C COX7A2 COX7A2L COX7B COX7C COX8A COXFA4 CPNE1 CPSF6 CREB1 CREBRF CRIP1 CRLF3 CSDE1 CSK CSNK1A1 CSNK1G2 CSNK2B CST7 CSTB CTBP1 CTCF CTDNEP1 CTDSP1 CTSC CTSD CTSS CTSW CUL3 CUTA CWC15 CX3CR1 CXCR4 CXXC5 CYBA CYC1 CYCS CYFIP2 CYLD CYRIB CYTH1 CYTH4 CYTIP DAD1 DARS1 DAXX DAZAP1 DAZAP2 DBI DBNL DCAF5 DCTN3 DDIT4 DDOST DDT DDX17 DDX18 DDX21 DDX24 DDX39A DDX39B DDX3X DDX46 DDX5 DDX50 DDX6 DECR1 DEF6 DEK DENND1C DENND2D DENND4C DENR DGKA DGKZ DGUOK DHPS DHRS7 DIAPH1 DNAJA1 DNAJA2 DNAJB1 DNAJB14 DNAJC15 DNAJC19 DNAJC4 DNAJC8 DNM2 DNMT1 DNMT3A DNTTIP2 DOCK10 DOCK2 DOCK8 DOK2 DPP7 DPYD DRAP1 DSTN DUS1L DUSP1 DUSP2 DUT DYNC1H1 E2F4 EAPP ECH1 EDF1 EEF1B2 EEF1D EEF1G EEF2 EEIG1 EFCAB14 EFHD2 EGLN2 EID1 EIF1 EIF1AX EIF2S2 EIF2S3 EIF3A EIF3D EIF3E EIF3F EIF3G EIF3I EIF3J EIF3K EIF3L EIF3M EIF4A1 EIF4A2 EIF4B EIF4EBP2 EIF4G1 EIF4G2 EIF4H EIF5 EIF5A EIF5B ELF1 ELF2 ELMO1 EMB EMD EML4 EMP3 ENO1 ENSA ENY2 EPB41 EPC1 EPC2 EPRS1 ERCC5 ERGIC3 ERH ERICH1 ERN1 ERP29 ESD ESYT1 ESYT2 ETFB ETS1 EVI2B EVL EWSR1 EZR FAM107B FAM117A FAM117B FAM133B FAM162A FAM204A FBL FBRS FBXO7 FBXW5 FCER1G FCGR3A FCRL6 FDFT1 FERMT3 FGD3 FGFBP2 FGFR1OP2 FGR FIP1L1 FIS1 FKBP11 FKBP1A FKBP5 FKBP8 FLI1 FLNA FLOT2 FLT3LG FMNL1 FNBP1 FNBP4 FNTA FOS FOXJ3 FOXN3 FOXO1 FOXP1 FRG1 FTH1 FTL FUBP1 FUNDC2 FUS FXR1 FXYD5 FYN FYRD1 G3BP1 G3BP2 GABARAP GABARAPL2 GAPDH GBP5 GCC2 GDI2 GHITM GIMAP1 GIMAP2 GIMAP4 GIMAP5 GIMAP7 GLG1 GLS GMFG GMIP GNAI2 GNAS GNB1 GNB2 GNG2 GNG5 GNLY GNPTG GOLGA4 GORASP2 GPATCH8 GPBP1 GPI GPS2 GPX4 GRAMD1A GRAP2 GRB2 GRK6 GRSF1 GSDMD GSTK1 GSTP1 GTF2A2 GTF2F1 GTF3A GUK1 GYPC GZMA GZMB GZMH GZMK GZMM H1-10 H1-3 H1-4 H2AZ1 H2AZ2 H3-3A H3-3B H4C3 HADHA HAX1 HCLS1 HCST HDAC1 HDDC2 HEBP2 HERC1 HERPUD2 HEXA HIGD2A HINT1 HIVEP2 HLA-A HLA-C HLA-E HMGA1 HMGB1 HMGB2 HMGN1 HMGN2 HMGN3 HMOX2 HNRNPA0 HNRNPA1 HNRNPA2B1 HNRNPA3 HNRNPAB HNRNPC HNRNPD HNRNPDL HNRNPF HNRNPH1 HNRNPH3 HNRNPK HNRNPL HNRNPM HNRNPR HNRNPU HNRNPUL1 HNRNPUL2 HOPX HP1BP3 HPCAL1 HSD17B11 HSF1 HSP90AA1 HSP90AB1 HSP90B1 HSPA5 HSPA8 HSPA9 HSPB1 HSPD1 HSPE1 ICAM2 ICAM3 ID2 IDH3G IDS IER2 IFITM1 IFITM2 IFNAR2 IGF2R IGFBP7 IGSF8 IK IKZF1 IKZF3 IL10RA IL16 IL17RA IL27RA IL2RB IL2RG IL32 IL6ST IL7R ILF2 ILF3 IMPDH2 INO80E INPP4A INPP4B INTS10 IQGAP1 IQGAP2 IRF1 IRF3 ISCU ISG20 ITFG2 ITGA4 ITGA6 ITGAL ITGB1 ITGB2 ITGB7 ITK ITM2B ITPKB ITSN2 JAK1 JAK3 JMJD1C JTB JUN JUNB JUND KANSL1 KAT8 KDM2A KDM5A KHDRBS1 KIF2A KIF5B KLF12 KLF13 KLF2 KLF3 KLF6 KLRB1 KLRC4 KLRD1 KLRF1 KLRG1 KLRK1 KMT2A KMT2C KMT2E KPNA4 KPNB1 KRAS KRR1 KRT10 KRTCAP2 KTN1 LAGE3 LAMP1 LAMTOR1 LAMTOR4 LAPTM5 LARS1 LAT LBH LBR LCK LCP1 LCP2 LDHA LDHB LDLRAP1 LEF1 LENG8 LEPROTL1 LETMD1 LGALS1 LIMD2 LIME1 LITAF LMAN2 LMBR1 LMBRD1 LNPEP LPXN LRBA LRPPRC LRRFIP1 LSM14A LSM4 LSM5 LSM6 LSM7 LSP1 LSR LTA4H LTAP1 LUC7L2 LY6E LY9 LYAR M6PR MACF1 MACROH2A1 MAD1L1 MAF1 MAGOH MAL MAML2 MAN1A2 MAP1LC3B MAP2K2 MAP4K4 MAP7D1 MAPK1 MAPK1IP1L MAPRE2 MARCHF7 MAT2B MATK MATR3 MAX MAZ MBD2 MBD5 MBNL1 MBP MCL1 MCTP2 MDH1 MDH2 MEAF6 MED10 MED4 METAP2 METRNL METTL23 METTL5 METTL9 MFF MFNG MGAT1 MGAT4A MIER1 MIF MKNK2 MKRN1 MLF2 MOB1A MORF4L1 MPHOSPH8 MPP7 MRFAP1 MSL3 MSN MT1X MT2A MTCH1 MTDH MTPN MTR MVP MYC MYCBP2 MYH9 MYL12A MYL12B MYL6 MYO1F MYO1G MZT2A MZT2B N4BP2L2 NAA16 NACA NAP1L1 NAP1L4 NAPA NBEAL1 NCK2 NCOA3 NCOR1 NCR3 NDFIP1 NDUFA1 NDUFA11 NDUFA12 NDUFA13 NDUFA2 NDUFA3 NDUFA6 NDUFAB1 NDUFAF3 NDUFB1 NDUFB10 NDUFB11 NDUFB2 NDUFB4 NDUFB5 NDUFB6 NDUFB7 NDUFB8 NDUFB9 NDUFC1 NDUFC2 NDUFS5 NDUFS6 NDUFS7 NDUFS8 NDUFV1 NDUFV2 NEDD8 NELL2 NENF NFATC3 NFE2L2 NFKB1 NFKBIA NHERF1 NIN NIPBL NKG7 NLRC5 NLRP1 NME2 NME3 NOL7 NONO NOP10 NOP58 NOSIP NPAT NR1H2 NR3C1 NSA2 NSD1 NSMCE1 NSRP1 NUB1 NUCB1 NUCB2 NUCKS1 NUCLEOLIN NUDC NUDT16L1 NUMA1 NUP210 NUTF2 OAZ1 OCIAD1 OCIAD2 OGT OLA1 ORAI1 ORMDL1 OS9 OSBPL8 OST4 OSTC OSTF1 OTUB1 OXA1L OXNAD1 P2RY8 P4HB PA2G4 PABPC1 PABPC4 PABPN1 PACS1 PAFAH1B1 PAG1 PAIP2 PAK2 PAPOLA PARK7 PARP1 PARP8 PARVG PASK PBRM1 PBXIP1 PCBP1 PCBP2 PCED1B PCGF5 PCM1 PCNP PDAP1 PDCD2 PDCD4 PDCD5 PDCD6 PDCD6IP PDCD7 PDE3B PDE7A PDIA3 PDLIM2 PDS5A PEBP1 PET100 PFDN5 PFN1 PGAM1 PGK1 PHACTR2 PHB1 PHB2 PHC3 PHF1 PHF11 PHF20 PHF3 PHIP PHYKPL PIAS1 PIK3CD PIK3IP1 PIK3R1 PIK3R5 PIM1 PIM2 PIN1 PIP4K2A PITPNC1 PJA2 PKM PKN1 PLAC8 PLCG1 PLCL2 PLEK PMPCB PNISR PNKD PNN PNPLA2 PNRC1 PNRC2 POLD4 POLE3 POLE4 POLR1D POLR2C POLR2E POLR2G POLR2J POLR2L POLR3GL POMP PPA1 PPCS PPDPF PPHLN1 PPIA PPIB PPIG PPIL4 PPM1B PPM1G PPM1M PPP1CA PPP1CB PPP1CC PPP1R12A PPP1R18 PPP1R2 PPP2CA PPP2R1A PPP2R5C PPP3CC PPP3R1 PPP4C PPP4R2 PPP6C PPP6R1 PQBP1 PRDM1 PRDM2 PRDX1 PRDX2 PRDX5 PRDX6 PRELID1 PREX1 PRF1 PRKACB PRKCA PRKCB PRKCH PRKCQ PRKDC PRMT1 PRMT2 PRP4K PRPF38B PRPF40A PRPF6 PRPF8 PRR13 PRR5 PRRC2A PRRC2C PRSS23 PSAP PSIP1 PSMA1 PSMA2 PSMA5 PSMA6 PSMA7 PSMB1 PSMB10 PSMB4 PSMB6 PSMB8 PSMC5 PSMD4 PSMD7 PSMD8 PSME1 PSME2 PSMF1 PTBP1 PTBP3 PTDSS1 PTGDR PTGDS PTGER2 PTGES3 PTK2B PTMA PTP4A2 PTPN1 PTPN12 PTPN4 PTPN6 PTPRA PTPRC PTPRCAP PUF60 PUM1 PUM2 PURA PXN PYCR2 PYHIN1 PYURF R3HDM2 R3HDM4 RAB10 RAB11A RAB14 RAB1B RAB2A RAB3GAP1 RAB5C RAB7A RABAC1 RABGAP1L RAC1 RAC2 RAD21 RAD23A RALY RAN RANBP1 RAP1A RAP1B RAPGEF6 RASA2 RASA3 RASAL3 RASGRP1 RASGRP2 RASSF1 RASSF5 RBBP4 RBBP6 RBBP7 RBL2 RBM17 RBM25 RBM3 RBM38 RBM39 RBM4 RBM8A RBMS1 RBMX RBX1 RCAN3 RCSD1 REEP5 RER1 REST RGCC RGS10 RGS19 RHOA RHOC RHOF RHOG RHOH RIN3 RNASEK RNF125 RNF138 RNF149 RNF167 RNF216 RNF220 RNF44 RNF7 RNH1 RNMT RNPEPL1 RNPS1 ROCK1 ROMO1 RORA RPN1 RPN2 RPS19BP1 RSBN1 RSBN1L RSF1 RSRC1 RSRC2 RUNX3 RWDD1 S100A10 S100A11 S100A4 S100A6 S1PR1 S1PR4 S1PR5 SAFB SAFB2 SAMD3 SAMHD1 SAP18 SARS1 SASH3 SAT1 SATB1 SBDS SCAF11 SCAMP2 SCAND1 SCML4 SCP2 SDCBP SDF4 SDHA SDHAF2 SDHC SDHD SDR39U1 SEC11A SEC61B SEC61G SEC62 SECISBP2 SELL SELPLG SEMA4D SENP6 SEPTIN1 SEPTIN2 SEPTIN6 SEPTIN7 SEPTIN9 SERBP1 SERF2 SERINC1 SERINC5 SERPINB1 SERPINB6 SET SETD2 SETX SF3A1 SF3A2 SF3A3 SF3B1 SF3B2 SF3B5 SFPQ SFXN1 SH2D1B SH2D2A SH3BGRL SH3BGRL3 SH3BP1 SH3KBP1 SHFL SHISA5 SIGIRR SIK3 SIRPG SIVA1 SKAP1 SKP1 SLC25A3 SLC25A5 SLC25A6 SLC2A3 SLC2A4RG SLC38A1 SLC38A2 SLC44A2 SLC4A10 SLFN5 SLTM SMAP2 SMARCA2 SMARCA5 SMARCB1 SMARCC1 SMARCC2 SMARCE1 SMCHD1 SMDT1 SMG1 SMPD1 SMYD3 SND1 SNRK SNRNP200 SNRNP70 SNRPA SNRPA1 SNRPB SNRPB2 SNRPC SNRPD1 SNRPD2 SNRPE SNRPF SNRPG SNRPN SNW1 SNX17 SNX3 SNX6 SNX9 SOD1 SON SORL1 SP100 SP110 SP140L SP3 SPCS1 SPCS2 SPCS3 SPINT2 SPN SPOCK2 SPON2 SPSB3 SPTAN1 SQSTM1 SRGN SRI SRM SRP14 SRP19 SRP72 SRP9 SRPK2 SRRM1 SRRM2 SRSF1 SRSF10 SRSF11 SRSF2 SRSF3 SRSF4 SRSF5 SRSF7 SRSF9 SSB SSBP1 SSBP4 SSH2 SSNA1 SSR1 SSR2 SSR4 SSRP1 SSU72 ST13 ST3GAL1 ST6GAL1 STAG2 STAT1 STAT3 STAT4 STK10 STK17A STK17B STK24 STK38 STK4 STMN1 STMN3 STRAP STT3B STUB1 STX16 STXBP2 SUB1 SUCLG1 SUCLG2 SUGT1 SUMO1 SUMO2 SUN2 SUPT20H SUPT3H SUPT6H SURF1 SUSD3 SUZ12 SVIP SYF2 SYNCRIP SYNE1 SYNE2 SYNGR2 SYTL1 SYTL3 TAB2 TAF10 TAF15 TAF1D TAF7 TAGAP TAGLN2 TALDO1 TAOK3 TAP1 TAP2 TAX1BP1 TBC1D10A TBC1D10C TBCA TBCB TBX21 TC2N TCEA1 TCF25 TCF7 TECR TERF2IP TES TESPA1 TGFB1 TGFBR2 TGOLN2 THAP11 THEMIS THOC2 THOC7 THRAP3 THYN1 TIAL1 TKT TLN1 TM9SF2 TMA7 TMBIM4 TMBIM6 TMC6 TMC8 TMED10 TMED2 TMED4 TMEM106B TMEM123 TMEM14B TMEM160 TMEM179B TMEM219 TMEM230 TMEM238 TMEM243 TMEM256 TMEM258 TMEM259 TMEM50A TMEM59 TMOD3 TMPO TMSB10 TMSB4X TNFAIP3 TNFAIP8 TNFRSF14 TNFSF8 TNKS2 TNRC6A TNRC6B TOMM20 TOMM22 TOMM5 TOMM6 TOMM7 TOP2B TPI1 TPM3 TPP2 TPR TPST2 TPT1 TRA2A TRA2B TRABD TRABD2A TRAF3IP3 TRAM1 TRAPPC1 TRAPPC10 TRAPPC5 TRAPPC6A TRIM22 TRIM28 TRIM44 TRMT112 TSC22D3 TSC22D4 TSPAN14 TSPAN32 TSPO TSTD1 TTC14 TTC17 TTC19 TTC3 TTC38 TTC39C TUBA1A TUBA1B TUBA4A TUFM TWF2 TXK TXN TXNIP TXNL1 TXNL4A TYROBP U2AF2 U2SURP UBA2 UBAC2 UBALD2 UBB UBC UBE2B UBE2D2 UBE2D3 UBE2I UBE2L3 UBE2L6 UBE2M UBE2V1 UBE3A UBL5 UBQLN1 UBTF UBXN1 UBXN4 UCP2 UFC1 UFL1 UFM1 UHMK1 UPF2 UPF3A UQCR10 UQCR11 UQCRB UQCRC2 UQCRFS1 UQCRH UQCRQ URI1 USP11 USP15 USP25 USP3 USP34 UTRN UXS1 UXT VAMP2 VAMP5 VAMP8 VAPA VASP VCP VDAC2 VDAC3 VEGFB VIM VPS13C VPS28 VPS29 VPS4B VPS51 WAC WAS WASF2 WBP1 WBP11 WBP2 WDR1 WDR33 WDR43 WDR83OS WIPF1 WNK1 WSB1 WTAP XBP1 XRCC5 XRCC6 XRN1 XRN2 YBX1 YME1L1 YPEL3 YPEL5 YTHDC1 YTHDF2 YWHAB YWHAQ YWHAZ YY1 ZAP70 ZBED11 ZBTB20 ZBTB25 ZBTB7A ZC3H15 ZC3HAV1 ZCCHC7 ZEB2 ZFP36 ZFP36L1 ZFP36L2 ZFR ZMAT2 ZMYM2 ZMYND11 ZNF207 ZNF217 ZNF22 ZNF24 ZNF428 ZNF609 ZNF638 ZNF644 ZNF706 ZNF721 ZNF800 ZNF91 ZRANB2 ZYX
